Paper: PMC12229962
Source: Rummagene, which extracts columns of genes from supplementary tables. Genes are given as human symbols even where the study used another organism, and not in the table's order.

Column: 12560_2025_Article_9649.nxml-Table_1-Abbreviation
Genes (5): HEPHL1, PC, PES1, SELPLG, TFF2
